Paper: PMC9360743
Gene lists read by software from the paper's tables and supplementary files (Rummagene). Names were converted to human gene symbols, whatever the organism studied; row order is not kept.

Column: fgene-13-965414.nxml--Genes; Table1.DOCX-0-Genes
Caption: subsequently synthesized (Sangon Biotech Co., Ltd., Beijing, China). The primer information is listed in **Table 1**  The primers used to detect the targeted genes by qPCRWNT4LHCGRHSD11B2EDN3EDNRB2ADIPOQCD38STARHSD3B1CYP11A1FSHRERGAPDH
Genes (11): ADIPOQ CD38 CYP11A1 EDN3 FSHR GAPDH HSD11B2 HSD3B1 LHCGR STAR WNT4
